Paper: PMC9206587
Gene lists read by software from the paper's tables and supplementary files (Rummagene). Names were converted to human gene symbols, whatever the organism studied; row order is not kept.

Column: 1425032.f1.docx-0-DE_genes
Caption: Supplementary information for DE genes, functional enrichment analysis, and machine learning algorithms  Click here for additional data file
Genes (46): ACKR4 ADAMTS4 ADAMTS9 ANKRD2 AOX1 AREG ASPN C6 CD163 CYP4B1 ECM2 EIF1AY FCN3 FNDC1 FREM1 FRZB HAPLN1 HBB HMGCS2 IFI44L IL33R LUM LYVE1 MGST1 MME MNS1 MXRA5 MYH6 MYOT NPPA OGN PDE5A PHLDA1 PI16 PLA2G2A RNASE2 S100A8 SERPINA3 SERPINE1 SFRP1 SFRP4 SLCO4A1 SMOC2 TMT1B USP9Y VSIG4

Column: 1425032.f1.docx-4-SERPINA3
Caption: Supplementary information for DE genes, functional enrichment analysis, and machine learning algorithms  Click here for additional data file
Genes (13): ADAMTS4 ANKRD2 AOX1 FCN3 FNDC1 FREM1 HBB HMGCS2 IFI44L MNS1 PHLDA1 SLCO4A1 SMOC2

Column: 1425032.f1.docx-5-FeatureName
Caption: Supplementary information for DE genes, functional enrichment analysis, and machine learning algorithms  Click here for additional data file
Genes (8): AOX1 FCN3 FREM1 FRZB MNS1 NPPA OGN SMOC2

Column: 1425032.f1.docx-6-Unnamed_0
Caption: Supplementary information for DE genes, functional enrichment analysis, and machine learning algorithms  Click here for additional data file
Genes (9): ECM2 FCN3 FREM1 LUM MNS1 PDE5A SERPINA3 SLCO4A1 SMOC2
